Paper: PMC7195634 (part 1 of 3)
Gene lists read by software from the paper's tables and supplementary files (Rummagene). Names were converted to human gene symbols, whatever the organism studied; row order is not kept.

Column: 9519072.f3.xlsx-Annotation-upregulated_genes-Input_ID
Caption: Supplementary Data 3: upregulated and downregulated gene annotations and identified biological processes in GO analysis  Click here for additional data file
Genes (1966): AARSD1, ABAT, ABCA3, ABCB1, ABCB6, ABCC10, ABCC5, ABCD2, ABCE1, ABHD10, ABHD12B, ABHD13, ABHD14B, ABHD17C, ABITRAM, ABRAXAS2, ACADM, ACAP1, ACBD6, ACE, ACIN1, ACOX1, ACOXL, ACRBP, ACSF2, ACSS2, ACTB, ACTL6A, ACTN1, ACVR1, ACVR1C, ADAM10, ADAM12, ADAM19, ADAM23, ADAP2, ADCY7, ADD1, ADGRE2, ADGRE5, ADGRG5, ADGRL1, ADHFE1, AFF1, AFF2, AGA, AGAP1, AGAP4, AGAP9, AGFG2, AGGF1, AGO4, AGPAT2, AGPAT3, AHNAK, AHSA1, AIDA, AIM2, AKAP10, AKAP11, AKAP13, AKAP19, AKAP7, AKT3, ALKBH3, ALOX5, AMACR, AMIGO1, AMOT, ANAPC7, ANK1, ANK3, ANKRD36, ANKRD52, ANKZF1, ANO8, ANO9, ANTKMT, ANXA1, ANXA2R, ANXA3, ANXA6, ANXA9, AOC1, AOC2, AP1G2, AP1M2, APAF1, APBB1IP, APC, APEH, APEX2, APOBEC3A_B, APOBEC3C, APOBEC3G, APOBR, APOL2, APOL3, AQP3, ARAP3, ARF6, ARG1, ARHGAP10, ARHGAP19, ARHGAP27, ARHGAP9, ARHGEF11, ARHGEF12, ARHGEF3, ARHGEF40, ARHGEF6, ARID5B, ARL1, ARL3, ARL4C, ARL6IP6, ARLN, ARMH1, ARMH2, ARNT, ARPC1B, ARPC5, ARPC5L, ARRDC4, ARV1, ASB1, ASB14, ASB3, ASCC3, ASF1B, ASH2L, ASNS, ASXL2, ATE1, ATF6, ATF6B, ATF7, ATF7IP, ATG9A, ATIC, ATM, ATN1, ATP10A, ATP10D, ATP11C, ATP2B4, ATP5PO, ATP6V0E2, ATP6V1C2, ATP7A, ATP7B, ATRIP, ATXN1, AUH, AVEN, AVIL, AXIN2, B3GAT1, B3GNT9, B4GALNT3, BACE1, BACH2, BAK1, BATF2, BBS10, BBS7, BCL11B, BCL2, BCL2L11, BCL6, BCORL1, BEAN1, BET1L, BICD2, BICDL1, BICDL2, BICRAL, BIN1, BIN2, BLCAP, BMI1, BMX, BORA, BORCS6, BPGM, BRCA1, BRD3, BRD8, BRPF1, BST2, BTBD10, BTBD8, BTK, BTLA, BTN3A1, BTN3A2, BTN3A3, BTNL3, C11orf21, C11orf24, C11orf68, C14orf93, C1GALT1C1, C1QBP, C1RL, C1orf162, C1orf21, C1orf50, C2orf68, C2orf76, C3orf18, C5AR2, C5orf15, C6orf47, C8orf88, C9orf40, CA4, CAB39, CACNA1A, CACNA1I, CACNB1, CAD, CALM2, CALML4, CAMK1, CAMK2D, CAMP, CAP1, CAPN1, CAPN13, CARD11, CARD6, CARD8, CARMIL2, CASP2, CASP4, CASP5, CASP8AP2, CASS4, CAT, CAVIN2, CBFA2T3, CBFB, CBL, CBLN3, CBR4, CBX1, CBX7, CC2D2B, CCDC112, CCDC12, CCDC126, CCDC13, CCDC14, CCDC184, CCDC28A, CCDC6, CCDC62, CCDC77, CCDC92, CCDC97, CCHCR1, CCL2, CCM2, CCNDBP1, CCP110, CCPG1, CCR1, CCR3, CCR7, CCSER1, CCZ1B, CD101, CD163, CD177, CD2, CD226, CD247, CD27, CD2BP2, CD300A, CD300LF, CD302, CD33, CD3D, CD3E, CD40LG, CD5, CD52, CD6, CD81, CD8A, CD8B, CD96, CDC123, CDC23, CDC25B, CDC27, CDC42EP2, CDC50A, CDC7, CDH2, CDH26, CDIPT, CDK2AP2, CDK6, CDK8, CDKN1B, CDKN2D, CDS1, CDS2, CDV3, CDYL2, CEACAM1, CEACAM21, CEACAM3, CEACAM4, CELF2, CENPQ, CEP19, CEP250, CEP290, CEP63, CEP85L, CFAP126, CFAP298, CFAP53, CFH, CHAMP1, CHCHD3, CHCHD4, CHD9, CHMP3, CHMP6, CHPF2, CHPT1, CHRFAM7A, CHST13, CHST2, CHSY1, CIMAP1A, CIMIP2A, CISD1, CISH, CKLF, CKLF-CMTM1, CLDN15, CLDN9, CLEC12A, CLEC12B, CLEC1B, CLEC2A, CLEC2B, CLIC3, CLIC5, CLK2, CLNS1A, CLP1, CLTCL1, CMKLR1, CMTM1, CMTM2, CMTM3, CMTM4, CMTM7, CNIH4, CNOT3, CNOT6, CNPPD1, CNPY4, CNR1, CNTRL, COA5, COASY, COCH, COG4, COG8, COL6A2, COLGALT1, COLQ, COMMD3, COMMD3-BMI1, COMMD8, COMT, COPS5, COPS7A, COQ9, CORO1A, CORO1B, COX11, CPEB2, CPNE1, CPNE3, CPNE5, CPPED1, CPSF3, CPT1B, CPTP, CR1, CR2, CRACDL, CRACR2B, CRADD, CRBN, CREB3L2, CREB5, CREG2, CRIP1, CRIP2, CRISP3, CRKL, CRLF3, CROCC, CRTC3, CSF1R, CSNK2A1, CST7, CSTF2T, CTCF, CTLA4, CTNNA1, CTR9, CTSF, CTSK, CTSO, CTSW, CTSZ, CTXN2, CUTC, CX3CR1, CXCR1, CXCR2, CXCR3, CXXC1, CYB561D1, CYB5R1, CYBC1, CYP1B1, CYP27A1, CYSLTR1, CYSLTR2, CZIB, DAAM1, DAB2, DACH1, DCAF12, DCAF6, DCK, DCP1B, DCPS, DCTD, DCTPP1, DDAH2, DDB2, DDR1, DDX1, DDX23, DDX42, DDX47, DDX60, DECR1, DEMA1, DENND10, DENND11, DERA, DGCR2, DGKK, DHRS13, DHRS3, DHRS9, DISP1, DLC1, DLG3, DMTF1, DMTN, DNAAF2, DNAAF9, DNAH14, DNAJA3, DNAJC13, DNAJC25, DNAJC25-GNG10, DNAL4, DNMT3A, DOCK10, DOCK9, DOK2, DOK4, DPAGT1, DPF2, DPP4, DPP8, DPRX, DPYD, DR1, DRC2, DROSHA, DSC2, DTD1, DTHD1, DTX3, DUSP12, DUSP18, DUSP22, DUSP6, DUT, DVL2, DYNLL1, DYNLT1, DYRK2, DYSF, ECHDC2, ECHDC3, EDA, EDARADD, EDEM3, EEF1G, EEFSEC, EEIG1, EEIG2, EFCAB14, EFEMP2, EFNA1, EGLN1, EHD3, EID2, EIF3E, EIF4E3, EIPR1, ELAC1, ELF3, ELK3, ELMOD2, ELMOD3, ELOVL1, ELOVL6, EMG1, EMILIN2, EMSY, ENDOD1, ENG, ENKD1, ENO2, EOMES, EPB41L5, EPB42, EPHB4, EPHB6, EPHX2, EPOR, ERAP2, ERI1, ERICH1, ERLEC1, ERMARD, ERMP1, ERO1A, ETAA1, ETFRF1, ETV7, EVL, EXOC1, EXOC2, EXOC3L1, EXOC6, EXTL3, EYS, F2RL1, F5, FABP6, FADD, FAM110B, FAM111A, FAM120A, FAM135A, FAM156A, FAM174A, FAM185A, FAM20A, FAM216A, FAM219A, FAM3B, FAM53C, FAM78A, FANCA, FAP, FAR2, FASTKD3, FBF1, FBH1, FBL, FBXL16, FBXL19, FBXL4, FBXL5, FBXO24, FBXO32, FBXO41, FCGBP, FCGR1A, FCGR2B, FCGR3A, FCGR3B, FCHO2, FCN1, FCRL1, FCRL3, FCRL6, FDFT1, FDXR, FEZ2, FGF11, FGFRL1, FGL2, FHIP2A, FHIP2B, FHL1, FHL3, FIBP, FIZ1, FKBP11, FKBP1A, FKBPL, FLI1, FLII, FLOT2, FLT3LG, FLVCR2, FLYWCH1, FMNL2, FMO5, FNDC5, FOLR3, FOXO1, FOXP3, FRAT1, FRAT2, FRMD4A, FRS3, FSBP, FUNDC1, FURIN, FUT7, FUT8, FYB1, FYN, GAB1, GABBR1, GADD45GIP1, GALK1, GALNT14, GASK1B, GATA3, GBA1, GCA, GDE1, GDF5, GDPD3, GEMIN7, GET1, GET1-SH3BGR, GIMAP1-GIMAP5, GIMAP2, GIMAP4, GIMAP5, GIMAP6, GIMAP7, GIMAP8, GLB1, GLI2, GLIPR2, GLMP, GLO1, GLT8D1, GNAO1, GNAT2, GNG10, GNPAT, GOLGA1, GOLGA7B, GOLGA8J, GOLGA8R, GOLPH3, GOLPH3L, GOPC, GOT2, GP1BB, GPA33, GPAT3, GPATCH1, GPATCH4, GPC4, GPD1L, GPHN, GPHRB, GPKOW, GPN3, GPR137B, GPR15, GPR171, GPR174, GPR180, GPR27, GPRASP1, GPRIN3, GPSM2, GRAMD1B, GRAP, GRAP2, GRPEL2, GSDMB, GSDMD, GSKIP, GSPT2, GTF2H2C_2, GTSF1, GYG1, GZF1, GZMA, GZMB, GZMH, GZMK, H1-4, H2AC11, H2AC15, H2AC21, H2AC7, H2AC8, H2BC17, H2BC5, H3C1, H3C10, H3C13, H4C12, H4C14, H4C15, H4C3, H4C8, HADHA, HAGH, HAPLN3, HAT1, HAUS1, HAUS4, HAUS6, HBEGF, HCCS, HDAC1, HDAC3, HDAC7, HDDC3, HDHD2, HDHD5, HEATR1, HECW2, HEG1, HEMK1, HENMT1, HERC5, HERC6, HEXD, HEY1, HFE, HGF, HHEX, HIPK3, HK3, HLA-DPA1, HLA-DPB1, HLA-G, HLTF, HLX, HMGN3, HMGN4, HNRNPLL, HNRNPUL2, HOPX, HORMAD1, HOXA1, HOXA2, HOXB3, HP, HPCAL4, HPF1, HPGD, HPS3, HPS6, HRH2, HS2ST1, HSBP1, HSD17B1, HSD17B11, HSDL2, HSF4, HSFX1, HSPA1A, HSPA1B, HSPA6, HSPE1, HVCN1, IARS2, ICA1, ICOS, ID3, IDE, IDH1, IDI1, IER5L, IFI16, IFI35, IFIT1, IFT20, IFT25, IFT27, IGF2R, IGFLR1, IGSF8, IKZF2, IL17RA, IL18RAP, IL2RB, IL32, IL5RA, IL6R, IL7R, ING1, INHBB, INKA2, INO80E, INSL3, INTS3, INTS8, IPO8, IQGAP1, IRAG1, IRF2, ISCA2, ITGA1, ITGA4, ITGA5, ITGAM, ITGB3, ITGB7, ITK, ITM2A, ITM2C, ITPR3, IWS1, JADE1, JAK2, JAK3, JAKMIP1, JAML, JKAMP, JPT1, KANSL1, KAT14, KAT6A, KATNA1, KATNAL2, KBTBD11, KBTBD7, KCNA3, KCNAB1, KCNH7, KCNMB3, KCNN4, KCTD12, KCTD17, KCTD18, KCTD2, KCTD21, KCTD6, KDM5D, KDM7A, KIAA0040, KIAA0319, KIAA0586, KIAA0753, KIDINS220, KIF21A, KIF2A, KIF3C, KIZ, KLF12, KLF13, KLF16, KLF3, KLF4, KLF7, KLHDC3, KLHDC7B, KLHL20, KLRB1, KLRC4-KLRK1, KLRF1, KLRK1, KNDC1, KRABD3, KRAS, KRCC1, KRI1, KYAT1, L3MBTL3, LAG3, LAMTOR1, LAMTOR4, LAMTOR5, LAPTM4A, LBH, LBR, LCAT, LCK, LDHB, LDLRAD4, LDLRAP1, LEF1, LEFTY1, LENG1, LGALS8, LGALS9B, LGALS9C, LGALSL, LGR6, LHFPL4, LILRA1, LILRA2, LILRA3, LILRA4, LILRA5, LILRA6, LILRB2, LILRB3, LILRB5, LIMK1, LIN37, LIN7A, LIPA, LIPE, LMAN1, LMAN2, LMBRD1, LMBRD2, LMO4, LMOD1, LNPEP, LPAR5, LPCAT3, LPCAT4, LPIN2, LRCH3, LRFN3, LRP10, LRP6, LRRC23, LRRC34, LRRC37B, LRRC4, LRRC42, LRRC61, LRRC8C, LRRK2, LRRN1, LRRN3, LSM2, LSR, LTA, LTA4H, LTBP3, LTBR, LTC4S, LTK, LXN, LY6G6C, LY75-CD302, LY9, LYL1, LYPLA2, LYPLAL1, LYRM9, LYST, LYZ, LZTS2, MADCAM1, MAF, MAGED2, MAGEE1, MAGEF1, MAGEH1, MAGI3, MAGIX, MAL, MALSU1, MANSC1, MAP1S, MAP2K4, MAP3K1, MAP4K1, MAPK1, MAPRE3, MARK2, MASP2, MAST4, MAT2A, MATK, MBIP, MBNL2, MBOAT7, MCF2L, MCM3, MCMBP, MCTP2, MCU, MCUB, MDP1, MED1, MED12L, MED22, MED31, MED7, MED8, MEF2C, MEGF9, MEIS1, METAP1D, METTL17, METTL4, METTL5, MFAP3L, MFGE8, MFHAS1, MFSD6L, MGAM2, MGAT4A, MGMT, MID2, MIDN, MIEF2, MIF4GD, MINDY1, MLC1, MLLT3, MLNR, MME, MMP25, MMS19, MNDA, MOSPD2, MPZL2, MRFAP1L1, MROH6, MRPL28, MRPL51, MRPL55, MRPS14, MRPS31, MS4A1, MS4A6A, MSANTD2, MSL1, MSL3, MSRB1, MSRB2, MT1F, MT1G, MT1X, MT2A, MTA2, MTF2, MTFR1L, MTIF3, MTM1, MTMR1, MTNAP1, MTRF1, MTRR, MUS81, MVB12A, MXD3, MYBL1, MYC, MYEF2, MYNN, MYO1D, MYOM1, MYOM2, MYT1, MZF1, NAA30, NAA60, NACC1, NACC2, NAE1, NAIP, NANS, NAPB, NARF, NBR1, NCDN, NCF4, NCK1, NDC80, NDRG2, NDUFA9, NDUFAF1, NDUFB3, NDUFB6, NEBL, NECAB1, NEDD1, NEDD4, NEDD8, NEDD8-MDP1, NEFH, NEIL2, NEK6, NEK7, NEK9, NELL2, NEO1, NF1, NFATC2, NFE2, NFE2L1, NFS1, NFXL1, NFYA, NHERF1, NHLRC3, NHSL2, NIBAN1, NIF3L1, NIPA1, NIPSNAP1, NKAPD1, NKAPL, NKG7, NKX3-1, NLRP12, NLRP2, NLRP6, NLRX1, NMRK1, NNT, NOD1, NOMO3, NOS2, NOSIP, NOXRED1, NPDC1, NPFF, NPIPA2, NPIPA8, NPRL3, NPTN, NQO2, NR1H3, NR3C2, NRGN, NRN1, NSD3, NSF, NSG1, NSG2, NSMCE3, NSMCE4A, NT5C3A, NT5C3B, NTNG2, NTPCR, NUAK2, NUB1, NUDT16, NUDT18, NUDT2, NUDT22, NUDT5, NUFIP2, NUP210, NUP42, NUP50, NUTM2G, OAS2, OBSCN, OCIAD2, ODR4, OGT, OPLAH, OPRL1, OR2A4, OR2A7, OR52K1, OR52K2, ORC2, ORMDL2, OSBPL1A, OSBPL3, OSBPL8, OSCAR, OSGEPL1, OSTF1, OTUD7B, OTX1, OXCT1, OXER1, OXNAD1, OXR1, P2RX5, P2RY13, P2RY14, PACRGL, PADI2, PAFAH1B3, PAGR1, PAK2, PAM, PAPSS1, PAQR4, PARK7, PARP10, PARP9, PCBP4, PCCB, PCED1B, PCLAF, PCMTD1, PCMTD2, PCNX2, PCP2, PCP4L1, PCTP, PCYOX1L, PDCD10, PDCD1LG2, PDCD2, PDCD6, PDCD6IP, PDE4D, PDE5A, PDE6H, PDIA6, PDK4, PDLIM4, PDP1, PDZD4, PEAK3, PECAM1, PELO, PEX11B, PEX5, PEX6, PF4, PFKFB4, PGAM1, PGD, PGGT1B, PGLYRP1, PGM1, PGM2, PHB2, PHC2, PHF13, PHF21A, PHF23, PHF3, PHF6, PHYKPL, PI16, PICALM, PIEZO1, PIGS, PIGY, PIH1D1, PIP4K2A, PIP4K2B, PIP4P2, PISD, PITPNM2, PJA1, PKIA, PKMYT1, PKP2, PLAC9, PLAG1, PLCB2, PLCG1, PLCH2, PLCXD2, PLEKHA8, PLEKHB1, PLGLB1, PLGRKT, PLOD1, PLP2, PLPPR2, PLSCR1, PLSCR3, PLVAP, PMF1, PMF1-BGLAP, PMM2, POC1A, POFUT3, POLE4, POLR2C, POLR3GL, POMGNT1, POP5, POP7, PPBP, PPDPF, PPIAL4A, PPIAL4E, PPIAL4F, PPIB, PPIP5K2, PPL, PPM1G, PPM1J, PPM1M, PPP1CA, PPP1CC, PPP1R12B, PPP1R21, PPP1R26, PPP1R35, PPP1R3B, PPP1R3D, PPP1R7, PPP2CB, PPP2R5A, PPP3CB, PPP4R1, PPP5C, PPT2, PRAM1, PRCP, PRELID1, PRF1, PRG4, PRIMPOL, PRKAA1, PRKACB, PRKAG1, PRKAR1A, PRMT5, PROK2, PROSER1, PRPH2, PRR12, PRR14L, PRRC1, PRRT2, PRUNE1, PRUNE2, PSMB10, PSMB9, PSMC3IP, PSMD13, PTAR1, PTCH1, PTCHD3, PTPN9, PTPRCAP, PTPRM, PTPRN2, PUDP, PUS7L, PXN, PYGL, PYGO2, PYHIN1, RAB11FIP1, RAB18, RAB24, RAB27A, RAB31, RAB37, RAB3A, RAB3D, RAB5B, RAD52, RALBP1, RALGPS1, RALGPS2, RANBP6, RAP1GDS1, RAPGEF3, RASA1, RASA4B, RASSF7, RBCK1, RBL2, RC3H1, RCAN3, RCBTB1, RCBTB2, RCN3, RDH14, RECK, RECQL, REEP2, REEP5, REEP6, RER1, RERE, RETSAT, REX1BD, RFTN1, RFX3, RFX7, RGMB, RGS14, RGS18, RGS3, RHCE, RHOBTB2, RHOC, RHOU, RHPN1, RIC3, RIC8B, RIGI, RIOX2, RIPK4, RIPOR2, RLIG1, RMI1, RNASEL, RNF10, RNF135, RNF146, RNF149, RNF181, RNF20, RNF214, RNF24, RNF4, ROCK2, ROPN1L, RORA, RORC, RPAP1, RPL10A, RPL18A, RPL22, RPL4, RPL5, RPLP0, RPP25L, RPS4X, RPS4Y2, RPS6KA3, RPS6KB2, RPSA, RPUSD3, RRAGA, RRAGB, RRP36, RSBN1, RSPH9, RTL5, RUFY4, RUMY3, RUNX2, RXRB, S100A11, S100A12, S100A8, S1PR1, S1PR4, SALL2, SAMD1, SAMD3, SAMD9L, SAMHD1, SAP25, SAP30L, SART1, SAXO4, SCAP, SCLY, SCMH1, SCN9A, SCRN2, SCRN3, SDCBP2, SDF2, SDHAF3, SDHC, SEC23A, SEC24D, SEL1L3, SELENOW, SELL, SELP, SELPLG, SEMA4A, SEMA4B, SEMA6C, SEMA7A, SEPHS2, SERGEF, SERINC2, SERPINC1, SERTAD3, SESN3, SETD1B, SETD4, SETDB1, SETX, SF3A3, SFT2D2, SH2D1A, SH2D2A, SH3BP5L, SHISA4, SHISA5, SHOC1, SHPRH, SIGIRR, SIGLEC1, SIGLEC9, SIRPD, SIRPG, SIT1, SKAP1, SKAP2, SKIC3, SLAIN1, SLBP, SLC10A7, SLC12A1, SLC12A4, SLC12A9, SLC16A3, SLC24A5, SLC25A20, SLC25A23, SLC25A24, SLC25A28, SLC25A42, SLC25A44, SLC26A6, SLC26A8, SLC27A3, SLC2A1, SLC2A14, SLC2A3, SLC35A1, SLC35A5, SLC35B3, SLC37A3, SLC37A4, SLC38A5, SLC38A9, SLC39A11, SLC39A13, SLC39A7, SLC40A1, SLC44A2, SLC46A3, SLC4A10, SLC71A2, SLC9A9, SLCO4C1, SLF2, SLFN11, SLFN12, SLFN12L, SLPI, SLTM, SMARCAL1, SMARCC2, SMARCD3, SMARCE1, SMC6, SMIM20, SMN1, SMYD2, SMYD5, SNAP23, SNAPC2, SNRPN, SNTB1, SNURF, SNX1, SOCS3, SOFU1, SORBS3, SORL1, SORT1, SOS1, SP1, SP110, SPARC, SPATA33, SPEG, SPEN, SPINT1, SPRYD3, SPSB2, SRBD1, SRD5A1, SRF, SRXN1, SSBP4, SSH3, SSPN, ST6GAL1, ST6GALNAC4, ST6GALNAC6, ST8SIA4, STAM2, STAMBP, STAMBPL1, STARD9, STAU2, STEAP4, STIM1, STING1, STK16, STK17B, STK38, STMN3, STN1, STRADB, STRN, STS, STX10, STX16, SUFU, SULT1B1, SUMF1, SUN1, SUPT20H, SUSD4, SYNE1, SYNE2, SYNM, SYP, SYT2, TACC3, TAF15, TALDO1, TAMM41, TANGO6, TARBP1, TARP, TAS2R40, TBC1D14, TBC1D31, TBC1D3F, TBC1D3G, TBC1D3H, TBC1D4, TBCC, TBKBP1, TBX21, TC2N, TCAIM, TCEAL8, TCF7, TCF7L1, TCHP, TCN1, TDRD3, TDRD9, TEAD3, TEF, TEK, TENT5C, TET2, TEX261, TEX30, TFCP2, TFEC, TFPT, TGDS, TGFA, TGFBR1, TGFBR2, TGOLN2, THAP11, THAP8, THBD, THEMIS, THOC5, THYN1, TIA1, TIAM1, TIGIT, TIMM10, TIPE2, TLE2, TLE5, TLK1, TLN1, TLR1, TLR10, TLR5, TLR6, TLR8, TLR9, TM6SF1, TM9SF2, TMC3, TMC8, TMED3, TMED8, TMEM101, TMEM106C, TMEM11, TMEM121B, TMEM129, TMEM143, TMEM144, TMEM14C, TMEM150A, TMEM161A, TMEM176A, TMEM176B, TMEM185A, TMEM204, TMEM218, TMEM220, TMEM223, TMEM229B, TMEM250, TMEM252, TMEM260, TMEM265, TMEM43, TMEM45B, TMEM63A, TMEM70, TMEM79, TMEM80, TMEM87B, TMEM8B, TMOD4, TMPPE, TMTC4, TMX3, TNFRSF10C, TNFRSF10D, TNFRSF12A, TNFRSF1A, TNFRSF25, TNFSF10, TNFSF12, TNFSF13B, TNFSF4, TNIK, TNPO3, TNRC18, TNRC6B, TOB1, TOPBP1, TOR2A, TOX, TOX2, TP53I11, TP53I13, TP53I3, TPD52, TPRG1L, TPST2, TRADD, TRAFD1, TRANK1, TRAP1, TRAPPC1, TRAPPC11, TRAPPC12, TRAPPC14, TRAPPC8, TRAT1, TRIB2, TRIM14, TRIM21, TRIM25, TRIM27, TRIM34, TRIM44, TRIM6, TRIP6, TRIQK, TRMT1, TRMT6, TRMU, TRNAU1AP, TRPM6, TRPS1, TRPV2, TRPV5, TSC22D3, TSEN34, TSHZ3, TSPAN17, TSPAN32, TSPAN5, TST, TTC13, TTC27, TTC38, TTC9C, TTLL12, TUBA1A, TUBA1B, TUBA1C, TUBA4A, TUBB1, TUBB8, TUBG2, TVP23C-CDRT4, TWF1, TWF2, TXK, TXNDC17, TXNIP, TYW2, UBASH3A, UBASH3B, UBE2F, UBE2L3, UBE3B, UBL7, UBN1, UBQLNL, UBR2, UBTD1, UBTF, UBXN2B, UGP2, UNC119B, UNC45A, UNG, UQCC4, USF1, USP21, USP22, USP5, USP6NL, UTP6, VAMP3, VAMP5, VAPB, VARS2, VASH1, VCF1, VCF2, VMP1, VNN2, VPS26B, VPS33B, VPS35, VPS36, VPS50, VPS72, VSIG10, VWA7, VWA8, WASF2, WDR35, WDR44, WDR53, WDTC1, WIPF1, WLS, WNK1, WNT10B, WRAP73, WWOX, WWP1, XKR3, XKR8, XPC, XPO1, XPO7, XRCC4, XRCC5, XRN2, XYLT2, YBEY, YIPF1, YTHDF1, YWHAH, ZAP70, ZBP1, ZBTB14, ZBTB16, ZBTB34, ZBTB38, ZBTB39, ZC3H10, ZC3HAV1, ZCCHC7, ZDHHC11, ZDHHC12, ZDHHC16, ZDHHC21, ZDHHC8, ZFAND2B, ZFPL1, ZFYVE21, ZFYVE28, ZGLP1, ZMYM3, ZMYM4, ZMYND11, ZMYND8, ZNF106, ZNF107, ZNF133, ZNF138, ZNF148, ZNF174, ZNF18, ZNF200, ZNF213, ZNF22, ZNF222, ZNF224, ZNF230, ZNF254, ZNF256, ZNF280D, ZNF282, ZNF296, ZNF319, ZNF32, ZNF33A, ZNF341, ZNF362, ZNF398, ZNF438, ZNF449, ZNF507, ZNF516, ZNF559, ZNF592, ZNF605, ZNF608, ZNF623, ZNF627, ZNF638, ZNF641, ZNF654, ZNF658, ZNF675, ZNF680, ZNF683, ZNF691, ZNF692, ZNF768, ZNF831, ZNF846, ZNF852, ZNF862, ZNG1E, ZSCAN26, ZSCAN32, ZXDA, ZXDB, ZYX
